Paper: PMC6175041
Gene lists read by software from the paper's tables and supplementary files (Rummagene). Names were converted to human gene symbols, whatever the organism studied; row order is not kept.

Column: v1.xml-Table_1-Gene
Genes (6): XRCC1, ERCC2, ERCC1, UMPS, GSTP1, DPYD
